Paper: PMC8830420 (part 2 of 4)
Gene lists read by software from the paper's tables and supplementary files (Rummagene). Names were converted to human gene symbols, whatever the organism studied; row order is not kept.

Column: 41388_2021_2123_MOESM6_ESM.xlsx-Spreadsheet_1-Unnamed_21
Caption: by GSE1 only in DMSO condition” and “GSE1- bound regions only upon MC2580” (Table **S5**)  Table S5
Genes (1113): FLNA, SCG2, MYL10, ACTL7B, PRDM1, LRMDA, CTR9, IQCE, DMAC1, SLX9, ATG4D, SND1, GPRIN2, SPATA2, KRT3, BSPH1, TTLL9, PPFIA1, OAT, AZU1, KIAA0319L, PRKD2, RPS6KA1, CIMIP2B, N4BP2L1, SLC24A2, SLCO1A2, KLHL42, EZH2, ABCB9, CDC37, SLC44A2, KCNV2, GCK, TMPRSS4, SELENOW, DAB2IP, PLA2G4C, MYH9, DGKQ, ZNF560, TMEM181, EIF3G, PPP5C, ASGR2, IGFL4, NDUFB6, HTRA3, STOML2, AURKAIP1, NCK2, ZSCAN25, OR7A5, MOB3B, KDM4C, PHF24, CSNK2A3, ERG, DYNC2I1, LCORL, CNTLN, PRSS3, H6PD, C9orf72, AP2S1, AP1M2, EIF3B, RCL1, RANBP6, APTX, ST8SIA1, PSMD9, PWWP2B, CCR3, HELZ2, BRD2, DNAJC5B, ADRB1, INO80D, GLRX3, MLC1, CALM3, GIMAP5, LOC389831, PLCZ1, EPS8L3, VCP, TP73, CCDC126, SPRY3, TAC4, BMAL2, CCL24, WASHC3, DCTN3, GLDC, ELK3, NTRK1, PVALB, NFX1, KANSL1, FMNL3, TBC1D8, UNCX, ADIPOQ, POLR1F, CCDC9, ZFPM1, SPX, RIGI, BASP1, KSR2, ORAI1, RCC1L, MAP1LC3B2, RTN4R, TRIP13, KDM2A, LCP2, MELTF, SEPTIN10, PTPRE, DHRS9, NDUFV1, ZFYVE28, NCOR2, SIRPA, IGFL2, PTGIR, MBD3L1, GPNMB, PTMA, ESYT1, ADAMTSL1, SF1, CAPNS2, DSCAML1, CD72, UBL3, MEX3C, RASSF1, KASH5, FBXW8, HS6ST1, PHACTR3, RBPJ, RAB3GAP1, NUAK1, CLEC5A, CARD11, ZNF561, CARNS1, HERPUD2, SLC22A15, RAB20, MICALL2, ACTB, DUSP22, FOXB1, PON1, AHRR, ZNF266, DNAJB2, GSE1, SSTR4, GPER1, CCDC91, MCM7, LIPA, SOCS2, TMEM170B, CD274, RPP25L, NOP14, MUC20, SLC20A1, GRIFIN, HMGB1, GAS7, PDE4A, CCL19, FBRSL1, ZNF341, BAG1, CAMK2B, MICAL1, MAEA, ADGRE2, SLC44A1, DNMT3B, SAP30BP, ALOX5, SLC35G3, PDE1C, ZNF248, POLE, SLC43A3, CYP51A1, RNF212, INSL6, GRAP2, VWA7, CCDC88B, CCM2, COL26A1, PRKAR1B, DDX54, FZD5, FAM193A, LPCAT1, ZMIZ1, PIK3CB, ELSPBP1, MLEC, PTK7, DYSF, MMP17, ULK1, SPATA31F3, PIWIL4, CCZ1B, SUGP2, NEURL1, S1PR2, RASGRP2, ABTB3, TZMP1, EHD2, PIGX, CEP19, STK10, SLCO1B1, RFLNA, SOD3, SOX5, DNAH10, SEC14L2, SUFU, CCL4, VAC14, DAAM1, MARCHF2, ABCC9, ZNF33A, HIF3A, MLXIP, FPR1, ARHGEF18, SLC37A3, RAB24, ZNF846, COPZ1, SSPN, TPTE, AP1S2, IRF4, BRD10, LOC102723475, RFX3, IKZF3, ZFHX3, SLC29A2, TPRX1, ADD3, CCDC86, TADA3, CHST13, TBC1D14, ADAM22, BACH2, RNF166, TMEM119, PPIF, CSTPP1, SPAG4, SNAPC3, PSIP1, CLIP2, KAZN, PPP1R35, LIMS1, RHOH, MRPS35, MTRFR, HVCN1, PDCD1LG2, MYPOP, ORAI2, RADIL, DBP, LTBP2, ST3GAL5, RECQL, ZNF699, FAR2, SSC4D, TNFRSF1A, NAA40, NT5DC4, KDELR1, GLIS1, ITGB2, VKORC1L1, CDC42EP3, TUG1, FGF21, TBC1D19, BBC3, LAT, TXNRD1, GBF1, DENND4C, ELOVL3, ANTXRL, AMN, DHX34, NFIB, SCARB1, PSMG3, ANKRD30A, KMT2C, ZNF268, ZNF558, ARID3C, ABLIM2, ANGPTL6, RCOR1, CRX, ZDHHC21, RSPH6A, LIMK1, UNC13B, IKZF1, BCL7B, S1PR3, RGS19, KIF24, SMARCA2, ALDH3B1, MED13L, AGTPBP1, SLC12A7, GALNT9, NOL4L, RPS9, ZNF426, TBC1D3B, CER1, ACTN1, MYO1F, TBC1D3D, TRPV2, BCL2, CYTH3, TTC39B, XXYLT1, LHX2, SIGMAR1, ERN1, USP39, PIN1, AMPH, HACD4, TP53TG3, RNF4, NUDCD3, CERS4, SPINK4, SLC49A3, USP20, SPINT4, PITPNM2, GLIS3, S1PR5, CRACDL, AGFG2, MTHFD1L, TGM3, CFAP410, GAK, CWH43, ACO1, SPON2, CSF2RA, SYT12, CYP4F3, ETV1, ABCA13, DAGLB, GTSF1, ITPR2, DCAF12, SIAE, ERMP1, CMBL, GPR55, BPI, CEP72, FAHD2B, HDAC9, UBL5, IGFL3, SELPLG, NUDT2, KDM2B, SLCO4C1, CABP5, TFDP2, SEPTIN7, BTRC, PYGM, FUT1, SNAI2, MPDZ, MANSC4, SH3GL2, DUSP6, MPRIP, LOC730098, NOL6, ACVRL1, HOXD10, TYK2, GSR, SHISAL2A, FBXL12, PRDM11, MAD1L1, GCN1, ADORA2A, ZNF114, FNDC3B, GNA12, SORBS1, RHOT1, CCL21, POLN, JAK2, ARL6IP4, C2CD5, ACSF3, SMCO2, GTPBP6, KEAP1, SERTAD2, IFT74, TNR, MAMSTR, TMEM215, ZNF716, AK3, CBFA2T3, NYAP1, CYTIP, CST7, RBMS1, NBPF1, MAML2, TAF1L, CDHR3, TMPRSS13, SYNJ2, IZUMO2, P2RX4, DMRT1, ROGDI, EMB, BLM, KCP, FAM161A, CAMK2A, OR7G2, ETFRF1, GMDS, TASP1, EXD3, UBE3C, GNAQ, TMEM242, PRKCD, IGFBP2, QTRT1, C20orf204, CLIC1, SNRPB2, CACNA2D4, RABGGTA, HTT, SORCS2, BHLHE41, ZSWIM9, ADAM11, PNMA8B, FANCG, DMWD, DHCR24, FXYD2, CD200, SIN3B, CD84, IL13, HDAC4, ST3GAL2, SH3TC1, IGSF10, TM9SF4, NOL10, MBP, MAP3K14, PPARD, SLC1A5, PTPRD, SMU1, SLFN5, TBC1D2B, WFS1, MED28, CCND3, ROCK1, NOC4L, ILF3, GRWD1, PPP1CC, SLC25A42, RBM47, MUC3A, RIMBP2, EQTN, SAXO1, INPP4A, TBXAS1, STIM2, VSIR, MOB3A, SIGLEC6, FGD3, FRG2B, TTC7B, CMKLR1, CHLSN, SLCO1B3, HPS3, HAUS6, SRPK2, CLMN, SPATA31G1, DNM2, CAPZA3, LRCH4, ANLN, VIPR2, CTBP1, CNIH3, SLC8A2, FGFR1OP2, KDM7A, RGS9, KRI1, ZNF317, TMEM129, IZUMO1R, SRSF7, CRTC3, PLCG1, DNAJA1, SYT6, MCEMP1, PSTPIP1, RFC1, ADAMTS10, GRTP1, PIEZO1, C17orf67, NRCAM, ACER2, VLDLR, TMTC1, TGFA, LGALS12, TMEM132B, FGFR3, MED17, INPP5A, TPRG1, KLF13, ZNF559, DDC, GNB2, TEK, SLFN12L, CMIP, SMIM30, ANGPTL4, ZBTB16, SFSWAP, ZNF177, EXOC3, MAP2K7, CD300A, PTPN23, NKX2-2, CARD8, LAMB4, CCL25, ELOVL6, PTHLH, RLF, IL33, CTSC, LHPP, MEPCE, TPST1, PCYT1A, ZBP1, CEBPE, VPS33A, ATP5MC3, BRD1, ERV3-1, NOD1, CXCL9, BBS9, EFNB2, ANKRD18B, STK38L, OLIG1, NAA11, CHFR, CTCFL, CYCS, OR7C2, SLC6A5, AKAP1, RIC1, IGFL1, JAKMIP2, CLEC4E, ZP3, DNAI7, PRDX3, DOCK8, KCNMA1, CPNE5, IGF2BP3, TMEM160, PLGRKT, SLC8B1, FAM53A, HIPK2, NAE1, ANKIB1, LIG1, CFAP251, KRT7, MYO1G, OR1M1, UBTD1, CUX2, SMARCD3, SPATA31F1, IFNLR1, GIT2, STRN4, HNRNPM, EPS15L1, ELFN1, ALDH3A2, SULT2B1, SOSTDC1, AGTRAP, RLN1, SLC13A2, MYL2, GPR146, TPPP, FTH1, TACC3, FBN3, MLLT3, NRBF2, CFDP1, GNG8, FOXN2, METTL9, MLANA, FSCN1, OVCH1, PLIN2, IMPDH1, RBM28, INMT, SPAG9, CAMKK2, RAB37, ADD1, HECTD4, BAHCC1, FGL1, MUC12, ELMO1, OR7D2, LDHB, CTTN, HLX, REP15, NANOS2, PDE4D, NAPA, PIGO, SDE2, OR7G3, EPHB4, RNF216, ANKRD55, CBX3, LDLRAD3, TRIM56, DLX2, F11R, STARD10, CLEC2L, SHANK2, SLC29A4, LASP1, CCDC12, MXD4, OR2Z1, ACTL9, KCTD10, CCT5, UBAP2, RDH8, ATP6V0A4, DNAI1, SASH1, OXER1, DNMT1, ANPEP, MEGF6, ZNF414, MSI2, CCDC171, FAM216A, PIK3C2G, DMRT2, IL11RA, MMEL1, CSK, CRACR2A, COX19, CHRNA9, PXN, TPO, FARP1, ANKRD33B, THBS1, RFC2, LONRF3, IRF5, RASSF8, RRAS2, LRWD1, USP54, KLHL29, PLPP1, BNC2, PLEKHA5, NEK6, MEF2A, LOC102724159, RHEX, RASA3, ZC3H12D, ETS1, CPNE9, PARP12, MED21, VGF, C5AR1, CHD6, TNS3, PDE3A, RHOB, ALDH2, FKBP5, CHMP5, UBASH3B, IQSEC1, CEACAM16, ZNF25, MRAS, SLC38A1, DNAJB5, MTUS2, UPB1, NKX1-1, ASCC3, ENDOU, TMTC2, SETD7, POR, SPMIP6, SETD1B, DGKG, SLC1A1, CEP43, ETNK1, C5AR2, CCDC102A, TRAPPC5, KCNG4, ANK1, CFAP99, RBM19, PRIMPOL, SLC1A6, UHRF2, NME8, SULT2A1, ACADS, CDC123, ENHO, CNTFR, GRHL3, KCNJ14, FOXA3, DUX4, COL5A3, MUC16, PPCDC, SLC17A9, RUSC2, OR7A17, SLC25A24, C12orf71, ESYT2, CXXC5, INAFM1, OR7G1, ADRB2, LRP6, KRT79, EDN3, LMNTD1, IMPDH2, LYL1, HIP1, NDUFA7, COL4A1, MYO7A, RPS6, PARP8, NTN5, DUSP2, OR7A10, CHPT1, DAGLA, ETV7, DNAJB12, CDC37L1, PNMA8A, SLC41A2, MYORG, UBC, CPLX1, SAE1, TYRP1, SYMPK, SLCO1C1, BRAT1, RAMP3, SH3BP2, CDK2AP1, KAZALD1, DMRT3, GLI3, ZNF732, PNRC2, TNRC18, RRAGA, AP1M1, CCDC8, GLG1, CCDC136, CHST2, TTYH3, PRMT2IP, STX3, PUM3, IQSEC3, IFNA5, GHRHR, TNIP2, LAMTOR1, TOGARAM2, LOC102723713, ZC3H4, MVK, SHFL, APOBEC1, FKRP, AEBP2, KCNJ8, SPRY2, CD320, CRPPA, P2RX7, ARPC1B, TESK1, MTHFD2, SSR3, GYS2, CCDC63, CD96, COL23A1, STX1A, ELN, BCL2L11, NOP53, SH2B3, WASL, PDGFRB, PPARGC1B, BAIAP2, MPLKIP, VASP, MSL2, PRNP, HCAR2, UBE2H, AMZ1, PPFIBP1, EHD1, DAPK2, LINGO2, CDK5RAP2, ACOX3, FREM1, NNT, CHP2, TRIM71, RNF34, CDT1, MORN3, LAMA4, CCDC33, GATA5, GABRR2, PLEK, PGLYRP1, FOXL1, NOLC1, RLN2, FAM120B, AOAH, SRCIN1, ZNF559-ZNF177, LMO2, FASTKD4, IRF2BP1, SSBP4, OGDH, FZD1, GALT, ZPBP, HCN1, LPAR5, KANK1, POP7, TMEM270, TMEM120B, ZNF562, HNRNPU, RGS12, CTIF, MEF2D, ARHGAP22, BCAT1, HES1, ZNF121, DEFB115, TYW1, TIMM44, FOCAD, PLCG2, CCN4, ADGRA1, SLC2A12, FDX1, PREX1, IRAG2, OLFM2, GIMAP8, IPPK, DACT3, WDR86, POTEA, GIGYF1, TBL2, CCL27, LETM1, CCDC146, ENPP3, CLEC18B, CDK15, CYP17A1, ARHGAP35, CLN3, ZGLP1, SERPINE1, AQP7, INTS13, PTPRN2, COL10A1, AQP3, CYP26B1, MEIS3, DRD4, NCAPG2, OSBPL5, ALOX5AP, AFAP1, TESC, WNT3, AGAP3, COL4A2, TRPV4, SELP, B3GNT7, TAGLN2, PDE6B, RIN3, SATB2, CUX1, CORO1C, LFNG, ZNF664, MUC19, ADRA2C, CCDC61, CYP4F8, DOK7, INSL4, EMILIN1, CHST12, ODAD1, ACO2, MRPS24, KRT78, PHAF1, LRRC37A, DRAM1, PSAP, RIPOR2, KRAS, RITA1, KPTN, FOSL2, CMC1, ICOS, FGFRL1, SH3RF2, WNT10B, RPH3A, OR7D4, TPCN1, CMAS, NOXRED1, MEX3B, SIK3, BCL7A, AKAP13, ZFP36L2, RXRA, NOVA2, SLC38A12, PRRT4, GTF2I, TM7SF3, TPD52L3, CACNA1C, KMT2A, PLPP6, ZNF541, OR7E24, STK32C, MYO1B, NPAS1, EPHA1, ATOSB, INTS1, COL6A3, PGBD2, NPAS4, UBAP1, CACNG6, C7orf25, MSI1, SLC25A37, MUC4, PYROXD1, RASA4, SMAD2, ADCY3, PLAU, THRAP3, ANHX, BICRA, LMTK3, UBE2R2, KANK3, LYST, CHST11

Column: 41388_2021_2123_MOESM6_ESM.xlsx-Spreadsheet_2-Unnamed_20
Caption: by GSE1 only in DMSO condition” and “GSE1- bound regions only upon MC2580” (Table **S5**)  Table S5
Genes (1772): PTEN, SAMTOR, GSTK1, CYP17A1, JADE2, AP1S2, BPGM, FAM178B, GNPDA1, SERPINE1, RAPGEF1, SOX13, KMT2C, RIOK2, NEU4, NFAT5, S100A11, PRKAG1, DMRT2, PIK3CB, RUBCNL, BCL11A, GIGYF1, BCOR, FAM120A, ZNF727, UBASH3B, TBX3, WWTR1, SRPK2, PXK, TTC36, SRD5A3, TANK, ANO7, KANSL1, TUBD1, PLAC8, LDB2, SPRED2, KCNG1, TLK1, KDM1A, DLX1, PARVG, TGM5, RNF125, C16orf95, ESF1, IFIT1B, SIRPG, TLR1, ATP2B1, RFESD, DAGLA, TNFSF10, NRGN, RAB35, ART3, HMGA2, ADGRG3, CLIC1, COX7A2L, VWA3B, SLC12A7, VWA8, TSEN34, DYRK2, CETP, DGCR2, KCNQ5, LYSMD2, MAPRE3, IL1A, LRPAP1, BMP6, TIMP3, MEGF10, GRIK3, ATXN1, PPARGC1A, CCAR1, IL17RA, MICAL2, SMAD2, EEF1A1, BEND3, FMNL3, SLC25A3, MAD1L1, GALNT2, SLC6A11, CFAP298-TCP10L, NAGS, NEU3, RPL39, CD53, VANGL1, KDM4C, ACTR6, SUN3, ID3, ARAP2, PGGT1B, ANKRD7, ULK2, PHTF1, TMEM116, MGRN1, TGM2, SPTBN1, SNX10, RBMS1, VPS13C, PAG1, NDP, NNT, ABTB2, SH3TC1, FAM193B, ZFYVE28, GPR6, METTL9, SC5D, SLFN12L, SMURF1, TCP11, RAB27A, PACS1, KREMEN1, FOXP1, GPX6, CSPG4, PABPC1, FPR1, NUP58, CHST15, SLC22A8, VAPA, CRTAC1, NT5DC4, ARL11, PDIA5, SHB, FHIP1A, ANKRD66, TCF7L2, HNRNPD, TG, SMAD3, ENO1, AMPD2, UTP20, FHL1, TMED10, EMC8, BMP8A, KCNH3, CRKL, PCNX1, RBM20, BATF, GARRE1, FBXO21, SHH, GPR55, XCR1, PCDHGC3, SAYSD1, COL27A1, PDE3A, GNAS, BCKDHB, TXNDC11, TBC1D1, NIPAL2, ELMO1, APBB3, ANKFN1, GFRA2, LRCH1, PPARD, SLC35F2, SIRPB1, RAB2A, RSL24D1, CRYBG1, CUX2, MSH6, CDCP1, COBL, TMEM63B, ELF1, CDC42BPG, IRAK3, MRPL33, DLX4, SPRY2, CCZ1B, LATS2, LOC124906010, ASIC4, RTL5, SCARB1, EPAS1, CD28, TP73, NEMP1, LDLR, TXK, TRPV6, DTX1, TRAP1, LSP1, PRNP, VPS8, TMTC3, DIXDC1, ZC3H12D, ANKS1B, COLEC12, UBAP1L, TESC, GPN3, BCL2L11, ZFP90, TRA2A, CMIP, SWI5, NRN1, ST7, ZNF664, SAT1, LOC400499, ITPRIP, GOLGA3, MYO7A, CHD9, AAK1, MFSD2A, SH2D6, STRBP, CUL2, SHC3, AKNA, GSS, DPEP2, CYB561, GBX2, IKZF3, SH3GLB1, CRHR1, ARHGEF3, MILR1, CNST, TOP3A, NUDCD3, MSL2, CALHM3, CD1C, LPAR3, ELF4, CEBPD, TRAPPC10, ASGR2, NLRP12, CYSTM1, AMN1, PHF19, IER2, MAP3K2, UBE2R2, SCAMP5, CSNK1E, TMEM8B, HMGCR, XBP1, DDX6, CUX1, MYBPC1, RRBP1, OCSTAMP, COL15A1, NEK6, RPL22L1, AGO2, CXCL9, CAMSAP2, PNLDC1, IPCEF1, REPIN1, PIK3R6, CAPN9, PC, CACNA1C, UST, RUNX2, LARGE1, ARHGEF17, PDIA4, MFSD6, FBXW8, NCOA2, CMKLR1, ZAP70, LTBP2, ZBTB1, MC3R, SPATS2, AHR, ACTN2, NPY, TRIM38, PALS2, RASSF2, ZBED4, TNFRSF10C, CAMTA1, CCDC12, TCERG1L, HHEX, TRIT1, CD48, ODF2, TMEM216, ADAMTS15, HMCN2, ABCC1, TMEM268, JAKMIP3, TNIP3, OR7C1, ZNF385A, PPM1H, IFT81, IP6K3, AZIN1, LRRFIP1, PADI1, TUBGCP2, ZNF44, MAT1A, ATP11A, AGRP, TMX1, FN1, CDH6, OAF, ZNF143, PARP15, FTH1, ECE1, TLE4, GPX1, GALNT12, CREBBP, KLHDC7B, MYD88, GRM4, SH2B3, DAPK1, ELAPOR1, MAML3, TRERF1, NOX3, TACC2, TKT, SYCE1, MSH2, DDX18, DAAM2, ST3GAL4, EPS8L3, BRD2, ALG9, INPP5A, TSPAN14, PDCD11, HECTD2, PFDN1, SPAG9, RPTOR, NMT1, ZFAND2B, CD109, TTC13, SRPK1, RAB8B, LYN, LRRC8C, EMP1, POLR3B, SYT1, MED9, ABLIM1, DHRS3, ADAMTS7, FBXO11, METAP2, PLCG2, LHFPL2, MIDEAS, DNAJC5, SAXO6, RNASEH2B, DGKD, CGAS, PLEK, OGDH, GFI1, ATPSCKMT, MYH11, PILRA, SSTR2, RBBP8, RHOH, BUD13, FST, CLEC16A, SHOC2, OSBPL2, KLF4, PROC, EMILIN3, QTMAN, ABCA13, DCN, HUNK, COL23A1, NOTCH1, CYRIA, COXFA4, ANK1, INPP4A, RAB7A, NUDT3, CHD6, CTCFL, ZNF365, EIF5A2, CPQ, CELF1, BATF3, GPCPD1, TVP23C, MINAR1, NR5A2, PAQR8, RCBTB2, SPON2, UBL3, BCAS4, POU2F1, ATG7, LIMD1, TCP11L2, OCIAD1, GAL3ST4, MBNL3, ADCY9, TNFRSF11B, PHF8, CHST2, S100A7, ASXL1, SH3BP5, LAYN, VNN2, RIN3, ITPR1, EEPD1, KSR2, TMEM130, CYTH3, SLC31A2, FBXW11, FRMD4A, GSE1, GNA15, APPL2, MBNL2, FGGY, INSYN2B, EXOC2, DENND1A, TPST1, EGR3, TSEN2, RAD52, MAPKAPK3, MAGI2, COL21A1, SMPD4, CYBB, ZDHHC14, HINFP, RIMOC1, BTLA, TBCD, CFDP1, CD300LF, RRM2, HGF, HIBADH, CMTR1, IPO8, ABCC8, DCDC2, PSPH, SLIT2, SLC35D3, RNF166, ANKRD13D, KMT2E, EN2, PLCB2, STK31, SETD9, KLF2, IQGAP1, PDS5A, BIN2, PLD3, MED13L, FAM163A, CD55, PLA2G6, ERBIN, BRME1, FRYL, KLHL42, ABCB11, UPK3A, TSPAN5, CCR3, MYO15A, SH2D3C, NCR1, CD2, AGR3, CCDC197, DLG1, TRAK1, GLRX, BCL2A1, USP3, ACO1, COL4A2, PCSK6, HTR5A, UNC93B1, MRPS26, PTGER4, TP53BP2, INSM1, HSPA12B, DCK, GRIK2, SEPTIN9, LTK, ST3GAL6, TFCP2, VAMP5, CATIP, NUCB2, IFI16, RAP1GAP2, ZNF366, OR6B1, NAPEPLD, FAM9B, NDUFAF7, FARP1, ACAD10, EPHB4, STX1A, ZNF395, AMD1, VAC14, DHRS2, ZPBP, USP22, STX1B, SH3RF2, MBNL1, GUSB, LRRC8D, FBXL20, LCP1, TNFSF13B, SPPL3, FCER1G, PSAP, KCTD20, UBE2QL1, LRRN1, FBRSL1, ADAM11, TMCC2, SRXN1, FOXN3, CELSR1, RCN2, TMEM230, SNX27, CD9, CNTRL, CORIN, REST, HENMT1, PSMD3, SNAPC3, SUCNR1, OGA, SIPA1L2, ATP6V1B2, ARSA, RNF135, SNX9, GINS4, RBM47, SNTB1, TMEM168, PGD, GAB3, KCNMA1, FAR2, EPS15, SH3PXD2B, RCN1, ATP8B4, ENOX1, TNS3, IPO11, RPA2, CHUK, PIK3AP1, DNPEP, SARS1, FCGBP, STXBP2, ALX4, WDR53, SMPDL3B, IGF2BP3, PTAFR, COL26A1, MVK, PHLDA2, TMEM131, APH1B, CFAP97, ADRB2, HDAC7, GPR3, SMAD6, ZNF799, ARF6, GPR174, SLC71A1, ZC3H7A, PRDM11, USP19, TMEM232, LRP8, ZNF425, WFS1, KYNU, KCNJ15, SLX4IP, IL16, IFITM3, ITFG1, MERTK, STX8, TET3, MIA, EFCAB6, MYO5A, RGS12, RNF138, TMEM132B, ANXA5, SGMS1, DAPK2, ARHGAP26, WWC2, CLCF1, ABR, HJV, FCHSD2, SULT6B1, GALNT17, APBB2, KCNK13, DNAJC17, FOXO3, TBC1D8, SATB1, SLC25A24, ANKRD44, MLLT3, LAPTM4A, TES, LONP2, KRT80, TTC39C, AHCTF1, C17orf75, ARMH3, ASPHD2, CA5A, IGF1R, SNAPC2, ATP9B, SLC25A37, NACC2, ANO5, ITGAL, LPO, RELN, CAPN13, EIF5, HNRNPF, CACNB1, ZFP36L2, CEP170, TATDN2, ZNF217, FHOD3, KCNIP2, PHACTR3, KCNAB2, ANKRD22, NT5M, SMYD3, TMEM165, MYCBP2, SUCLA2, ZNRF1, GJB6, INAVA, SLC15A4, ST3GAL1, ACSL3, PADI4, LYPLAL1, SIRPB2, HECA, CEP85L, KSR1, ABLIM2, SEC14L5, RBM19, DMBT1, KCP, SRFBP1, C19orf12, OSBPL11, SLC9A8, SRRM3, PPP1R18, LITAF, RNASE3, ZBTB12, CLEC4A, EPN2, PGCKA1, CLDN3, VPS45, HOXC5, WWOX, ECPAS, SDC1, SHROOM2, IFNA21, CHI3L2, EPHA1, NFIC, SLC6A1, AFF1, HLX, PALLD, IFIT3, ADORA3, NUDT5, RSAD2, FGFR3, ST6GAL1, OR6P1, RTN4RL2, TOP1MT, AGAP1, DLL1, MCC, TLE3, CNEP1R1, NPLOC4, WDFY4, CARHSP1, TMTC4, POMP, NINJ2, DTNB, HECTD1, JARID2, ATP8B2, MAPKAPK2, SHKBP1, PTMA, EFEMP2, PRDM13, BANP, MRPS22, SIRT1, PIP, ESYT2, TPD52, JAML, CR1, ALCAM, CDH20, REV3L, PARP12, CTDP1, PDC, HRH1, BORCS5, SYNPO, XYLT2, PHLDA1, PRKCE, FCHO1, ZNF784, EPHA7, ATXN7, TMEM176B, TPD52L2, MAP3K7, SLC9A4, DYNC1I1, NT5DC2, KCNK5, QTGAL, NPRL3, FOXO1, TM2D3, RERE, ALDH3A2, TUBA4A, PXN, PLCL1, BCAT1, ZNF750, MED4, ARHGEF6, POC1B, PROK2, FAM78A, BNIP3, PTK2, PRRT1B, THOC1, PDE4D, TIMM10, FOSL2, ARHGAP25, AGK, DRC1, EFR3A, DLEU7, SORL1, SDC2, SLFN5, STK10, PDLIM3, SYNJ2, AHDC1, PGBD5, LPCAT1, ATF1, SYTL3, BMAL1, SERTAD2, EPHB3, POLRMT, ACOX2, STC1, TRIM27, ALDH2, FAM222B, SLC4A4, SDK1, RASSF3, CRIM1, TRIB3, EVI2B, IER5L, ATE1, DNAJB9, GIGYF2, CPAMD8, RSRC2, ANP32E, YWHAZ, SIN3A, FGD4, CHRNA4, ASIP, TGFBR2, RASAL1, DHH, LPXN, RUSC2, CASP8, PSMA6, EFR3B, GLT1D1, ANO6, SYF2, SCAI, EVL, RCL1, SLC23A2, FAM13A, CXorf65, CAMK2D, MYO18A, SUB1, SNAP47, GSAP, NIBAN1, PIP5K1A, ZBTB7C, TNS4, BACH2, ATP5F1E, ARPC1A, GTPBP4, GLI3, SLC37A3, PTHLH, POMT1, APLP2, GREB1, UCKL1, OSBPL3, PIK3R5, STX6, CARM1, BCAR3, LASP1NB, TRIM9, NR4A1, GCGR, HMCN1, NOL4L, HDC, SNX33, OSBPL5, SLC12A8, ABAT, DLD, HSH2D, SPATA13, IFFO2, MBOAT4, PIP4P2, ASXL2, C1QTNF7, ACTL7B, SLC16A1, B3GNT2, USP12, SVOP, PLVAP, TAS2R41, SPMIP10, FGR, CEP63, HADHB, BCL2, ZNF852, FBXL4, C9orf72, PCMT1, SLC30A3, RFC4, RIN2, UNC13B, SNX18, SMARCA2, STIM1, EMID1, GCNT2, ETV5, LYPD6B, ADGRA2, DESI2, NMRAL1, RNF216, DPH5, WNT5B, LY86, SLC27A1, FNDC3B, EGR2, KCNN3, RGS10, PLA2G12B, STYK1, MEPE, COL22A1, SOX5, MACF1, MAPK14, BCL9L, LAIR1, DUSP4, DGLUCY, FBXO48, NARS2, FMN1, SEMA6B, SDC3, PPEF2, ATP2B2, STN1, EFHC2, DMAC1, ASAP1, JAK2, RAPGEFL1, ARID1B, ST3GAL2, CFP, RPAP2, ZNF679, SIAH1, SLC24A2, SMPD3, CLNS1A, KIAA0513, ZNF281, ALDH1A2, TMEM237, QSOX1, TM4SF19, TCTN1, VPS53, NTSR1, SLC40A1, SPMIP3, ANKRD55, RSPO2, ZDHHC19, PNPLA6, GALNT6, STXBP1, TXNRD1, FERMT1, PPP1R9B, CXorf58, NHSL1, CRTC3, BRAP, IRS2, MYH14, ANGPTL2, TRIM8, MEF2A, KIAA0040, TXLNB, SIGLEC8, CYP4F22, ACSL4, IKBKE, ARHGAP45, PTPRN2, GYPC, KLHL6, SNAI1, NR1H2, GNS, HK2, ANKRD29, TAOK3, RNF130, RXRA, HEXB, FURIN, SLC30A1, PLEC, ADGRE3, LHPP, ATP8B1, TFAP2C, KLHL8, EEIG2, PIPOX, BPI, ABCG1, NR4A2, CCDC171, LUC7L2, FOS, AP3S2, VGLL4, TLE6, TMEM45B, ST8SIA1, MAP1S, IFNW1, PKIG, CXXC5, HTRA1, SLK, DUSP15, RUNX1, BUD23, MLXIPL, SDCCAG8, SNRNP48, VCAN, CSMD1, ARMC9, RREB1, CD86, PTGS2, PIBF1, RP1, DLG2, SIRT5, BNIP3L, TNFRSF21, CEP250, STAC2, STEAP1B, HP, PPP2R2D, ZNF808, BTD, CTSF, SOCS5, UACA, MAST2, GFOD1, BCL2L1, LRP3, MSI2, DNAJC12, PTPRJ, AOAH, AGBL4, C20orf203, ANXA4, SLC43A1, PSMB7, PICALM, ATAD1, TTC28, SV2B, VASP, ADCYAP1R1, YBEY, MAP4, CC2D2A, SOX4, ZFP69B, PRF1, EED, ARHGAP18, POC1A, PCID2, PTPN1, CHI3L1, HRH2, OCIAD2, AVPR2, ANGPT4, STAB2, SATB2, EVI5, FOXK1, KIAA1549, CSF1R, UQCC1, NCOA4, FRG2B, ADAP1, DHRS9, DMRT1, P2RX4, NEGR1, HELZ, SEMA4F, PPP1R2C, NQO1, MXD1, TBL1X, XYLT1, EVPL, SRSF10, PTPRD, STEAP4, FOXB2, RAPGEF4, SLC8B1, ZNF721, DOCK4, PKIB, UPB1, CLTCL1, TPM4, GPR143, SH3KBP1, DRGX, ELOA, CDK6, TBC1D2B, GABRG2, SLC35F6, MNDA, AHCYL1, TSPAN9, TM9SF3, ARSB, MYO9B, HDAC4, MGLL, PPP1R37, MBP, SSH2, SOS2, POLN, RABGAP1L, APOLD1, GLS, DYSF, MTMR3, IGLL5, STK32C, IL22RA2, IL1R2, PDIK1L, HUWE1, CLTC, ADGRV1, FLT1, CPA6, MSMB, SND1, ITPR3, P2RY8, TOX2, GAS7, EWSR1, ARNT2, BIN1, ADTRP, SNX30, TECPR1, ANG, SLC39A10, FANCC, CHST11, SPATA12, LRRC43, FAM117A, NR1D1, FCRL5, KIF13A, PCOLCE, SCPEP1, TAPT1, SLA2, LAMB3, RPS6KA5, IFNGR2, LMBR1L, SFT2D3, NAA16, SKI, TMX4, TMEM39B, CORO1C, CBFA2T3, CTNNA1, ERMARD, ARRB1, PEX14, KLHL29, RGMA, IGSF6, CXCR2, LINGO2, DHX32, CRY2, SPECC1, EXT1, C10orf105, RMI2, FCN2, EML6, NXNL2, DSE, SLC22A1, CCNA1, CDH23, FABP7, TVP23A, FABP5, NAA25, RALGDS, DUSP1, VHL, GCLC, ASMTL, IL34, KCNIP3, DYNC1LI2, H2AC4, GRAP2, PFKFB3, NRXN2, C12orf75, TTLL4, ETS1, ARL6IP5, LPP, ANKRD11, NELFA, FGFR2, TMEM239, NHSL2, LRMDA, TRIO, RPEL1, TNFAIP8, TEK, BSG, SOCS2, TENT4B, RTF2, SEPTIN5, PCNX2, ZDHHC2, PFKFB4, OLFML3, MCCC2, LAPTM5, CNR2, MYADM, PTPRU, SLC10A4, MEIG1, PPP1CC, LAMC1, CEBPZ, LETMD1, VAV1, UCK2, PPM1B, HBP1, CRYBG3, CHD7, MYO5C, KLF6, NUDT4, MAP3K9, CACNA2D4, ERCC3, NANOS1, NIPSNAP2, CXCR4, SLC22A25, LYST, RAB31, RHBDD2, SFXN5, CST5, AKTIP, TGM3, NFKBIA, RASSF5, TMIGD1, CACUL1, GFI1B, RASA2, ZNF580, STS, RASA3, TFEB, SYNE2, TEX51, FAM47A, LYZL1, PRKAG2, NEK7, IQGAP3, AGPAT3, RPL37A, DPYSL2, FKBP5, CCL1, HVCN1, PRKCZ, KCTD16, DMRTA2, GRK7, KCNQ1, LDLRAD3, FOXE1, HSD17B3, SLC66A2, UBE2E1, PPARG, TPK1, SDS, FFAR2, ERGIC2, ASB2, INSR, AJAP1, ERCC1, ASAP2, NUP160, AIM2, IGF2R, SYNPO2L, CREB5, TRIM69, OPCML, MAP2K2, CCND2, CALN1, SMG6, MMP2, CTNND2, CALHM6, HK1, FBXO33, OR2Y1, AMPD3, LUZP1, PCGF3, TACC1, KCTD1, CCDC149, PDE9A, PRPF38B, LAP3, RAB28, GRAMD4, KIF3C, LRGUK, DOCK10, PTPN3, ADAM17, ARPC3, KRR1, PPP6R3, RALA, MICU1, PDE4B, DUSP6, MSN, MPRIP, FRY, FLI1, ITPK1, NFIB, ATP2C2, SLC39A11, HAPSTR1, ATG16L2, DSCAML1, MIS18A, STAT6, SIDT2, CDC42EP3, RP1L1, FAP, CCN6, DNAH10, RAD51B, LYZ, DRC4, RHOU, EPOP, CLASP2, B3GALNT1, KLF13, PLXNC1, GPAT3, HECW2, RAB27B, SRSF3, UBE2D2, FOXN4, SLC25A21, ADK, EDEM1, CCDC175, DNAAF9, ZSWIM4, ACER3, FLT3, RPL23A, PCBD2, ABHD4, PPP1R9A, NAA40, COQ2, MEFV, GPR88, KDM8, USP42, ZNF706, REEP5, SRGN, TNFRSF10D, RALGPS1, PAPOLG, COPS3, TNFRSF10B, STIM2, ADARB1, NOG, ASCC2, SEMA4C, CAST, CD300E, DNAI2, BRD10, CADM1, GZMB, PPA2, SFTPA1, SPATA19, HPS3, SYCE2, ADAP2, RBPJ, UTRN, IKZF1, TPST2, CNTNAP2, ADGRB1, RFTN1, RADIL, DUSP7, ERLIN1, APBA2, SMARCC1, DELE1, SRBD1, MATR3, PLD5, PARL, ERI1, EFCAB5, MRPS35, KDM4B, HES1, SLC1A4, DMBX1, GSR, MRC2, GNB2, FASLG, PUDP, GJC3, NOVA1, GPR141, RIPOR3, NID1, ROR2, HIVEP3, NKD2, TOMM20, PEBP4, KIRREL3, MTMR12, C1orf162, C9orf43, TET1, MAN1C1, GLIPR1, MPC1, FAM184B, NCAPG2, KCND2, ZCCHC14, TTC7A, VSIR, GRHL2, KDM2B, TNFAIP3, RGSL1, IL31RA, TLN1, RABEP2, RTL3, YWHAQ, TNFSF8, PIK3R1, MYLK4, GNRH2, COL13A1, FAT3, RFX8, RPH3A, GPR132, ZCCHC2, DHRS12, ZMIZ1, NCOR2, SLF2, PRR14L, RALGAPA2, NEDD4L, MPZL1, LYVE1, ATG16L1, UBE2J1, HS6ST1, SLC4A3, HYLS1, FBXO32, CNIH4, CACNG3, KIAA0232, SLC38A2, CNIH3, MEGF9, LHFPL6, SMIM29, OR52W1, PAX2, SPSB1, PDP1, NRF1, KIF13B, ZNF124, SCGB1A1, FGD3, IRF2BP2, AHI1, CDKN1B, OTUD7B, TM4SF20, SLC1A3, ATP6V1E2, TASP1, CDC42EP4, XRCC2, ADGRG6, FAM20A, SCART1, MYT1L, COL16A1, CTIF, USP13, GLB1L3, COPRS, NMNAT1, SAMD12, SLC26A8, SHISA2, OXCT2, GLI2, DROSHA, ATAD2B, ZAR1L, XXYLT1, PLXND1, MARCHF3, TAGAP, TRPM1, ZNF516, CFAP99, SH3PXD2A, AUTS2, C7orf25, ARVCF, NMBR, SEC31B, MRPS33, SLC9A1, PI4K2A, MOK, GCG, DPF2, CEMIP, AMER3, CDH5, WIPF1, EML1, TRABD2A, SIK3, PLB1, LMBR1, UBN2, CTSD, ING1, CPA4, TENT4A, RNLS, CLIP1, TIGAR, PACS2, RASGEF1C, DENND5A, TRAFD1, PLEKHA5, TGFBI, PLCD1, CD3E, ELP1, GABBR2, RELL1, NFKB1, WDR37, DDN, ZNF683, PPTC7, STAG1, SLC22A16, C6, ADAMTSL1, SPTAN1, ZNF598, TAS2R38, KCTD12, HOXA1, FMNL2, AQP12B, TMBIM4, MYOF, RAD51, IL6R, CHST13, FOXI1, SNRNP200, DNM2, MGMT, DUSP22, NFIA, MRGPRF, TSHZ3, PLBD1, CAT, DHX15, FCN1, KRT77, GOLGA8S, UBN1, YWHAE, IZUMO1R, TMEM170B, KCNH2, EML4, DUSP5, GPR68, PTK7, DIP2B, PARP4, SIL1, PTPRC, TMEM33, ARMC2
